Gene lists read by software from the paper's tables and supplementary files (Rummagene). Names were converted to human gene symbols, whatever the organism studied; row order is not kept.

Genes (1598): UBR5, TPD52L1, DPP8, SLC28A1, PDGFD, RUNX1T1, PPM1E, VPS13C, PKHD1, PMEPA1, PLCL2, NEU3, SEMA3C, ZSCAN31, ZNF584, ABTB2, DYRK1A, DAAM1, SNRNP48, ITSN1, ITGB3, HMBOX1, GABRR2, DDHD2, TSC1, CRYZ, BBC3, CLVS2, NIPBL, NAA50, UCP3, PDK1, IPO9, RPP40, NKRF, TAF11, LAMA4, L3MBTL1, SCOC, NACC2, MED12L, IFIH1, DHRS4, TCHP, SF3A1, PRKAR2A, DCP2, MEGF9, SPRING1, LRP6, GPR34, GALC, ZFP36L2, ZNF181, UEVLD, SCAF11, ENTPD7, KIF14, ARNT, DST, ING3, TMEM170B, AFF3, QNG1, FBXO47, CREG2, RIMS3, CAMK1D, ZNF100, SLC10A7, EIF1AX, HIF1AN, PNO1, PHIP, PHEX, DCLRE1C, VPS13A, KPNA2, CPEB3, ZNF747, MALSU1, U2SURP, PKDCC, SDCBP, NAGS, HOXD1, ARL1, ARHGAP42, ERI2, ADAM17, ERN1, SNCA, AK9, SEC24B, PDLIM2, DGKH, NSL1, PPP1R2, MED1, CAMTA1, ITPR2, HRK, TNFSF12, FAM110B, SUN2, PLCE1, NRG1, CEP70, ZNF518B, SFXN5, SLC44A1, LRFN2, AKT3, ATIC, NFKBID, IKZF5, NPHP3, ELMOD2, ATP1A1, GMFB, C18orf32, IFTAP, ARHGEF7, CLCC1, ACADM, PLEKHA6, SIM2, SOCS5, AP5S1, ABCA8, PCDH11X, ZNF543, VPS53, EIF5A2, GRIA4, GPATCH2L, CEP43, ZNF593, DDX3Y, PIK3R1, BAALC, PGPEP1, KRT81, TIMP3, RAB38, ANKHD1, AQP3, LYPLA1, NAA25, LRSAM1, PLEKHG1, BEND6, NPR3, QKI, WDR35, KDM5B, MSANTD3, C5orf22, ITGA3, ABI2, TNKS2, CHRM2, IDNK, SCARB1, CNNM2, PWP2, CD4, GGA1, AZI2, SLC31A1, ST8SIA1, DRC8, TAOK1, RASEF, PAFAH1B2, C2CD4A, MTHFD2, ADAM28, CSNK2A1, PRR13, C2orf68, OIP5, STK38L, DNAJB6, BMI1, MEST, DNAJA4, IRF4, OSBPL7, WDR26, IFRD1, SPRY1, PTGER2, ACYP2, RPH3A, GOLPH3L, LHFPL7, MRPS14, CHMP4B, IGF2BP2, KPNA4, CXCL11, CDS1, RREB1, ZNF160, PSMD11, SIGIRR, TGOLN2, NUP88, ZNF268, KCNE1, VTI1A, ZNF417, PLXDC2, POLR3E, CDK19, MYO10, SLC39A8, UBE2N, FMN1, KSR2, SYK, CA8, EMX2, SNRPD3, TTI2, SC5D, USP3, MRRF, SENP2, NAV1, PLEKHA2, NCOR1, PAK2, BAG5, ZNF789, VAPB, KBTBD8, SHPRH, LRRCC1, CUX1, WDR12, CBFB, KIT, MYO1C, IRX5, ZNF547, CDH8, UBE2J1, RFESD, AP3B2, DCUN1D1, SEMA6D, KLHL6, GRB10, CDV3, WEE1, TRPC1, MAVS, TMEM106B, TRAF3IP2, CARF, WDR91, PRRC2B, PCCB, ANKIB1, MRAP2, EIF1, TMEM144, TRAF2, FMR1, VWA1, PDE4B, DIRAS1, SH3PXD2A, SIRT1, MRAP, CNTNAP2, FCGR2A, SF3A3, GAB2, ZNF180, FKTN, PRDM10, ZNF879, REEP5, CELF1, TSLIG2, GEMIN2, AGO4, ATF3, ZNF284, PPP4R2, MAP4K5, SLC40A1, RBM5, RAD51, APOLD1, SPATS2L, SERTAD4, PHTF2, CD47, ACOT9, EPC2, KCTD2, MBD5, ARL5A, HERC4, BRK1, BLVRA, CENPF, WSB2, LIFR, ARRDC2, ZNF33A, MFN1, LATS1, ACSL3, DVL2, RNF152, LLPH, FUBP1, SLC30A1, PCDH10, PDK3, PCDHAC1, RAB32, PGPEP1L, NSMCE4A, TPBG, MAGI1, POFUT1, CDKN2B, BTN3A2, FBLN7, SLFN5, ZNF652, PITPNM2, EHD4, CDC5L, SMC2, TP53BP2, CPNE8, RAB40B, IFNAR2, SLAIN2, KSR1, FANCD2, DNAJC6, CACNG8, ACOT11, BNIP3L, ZFPM2, PI15, ETS1, DDX42, MICAL3, SPATA2, CHD8, OPA3, KLF7, ZNF83, SV2B, DCAF12, CLOCK, SUSD1, SANBR, ZNF207, AMIGO1, CDK14, ALDH1A1, KLHL28, PEX11A, HLA-F, DHRS4L2, ZBTB37, NAP1L2, ETS2, FGF5, CDKN2AIP, PLAUR, PIGO, PRPS1, ONECUT1, TMCC1, CREBZF, ACTR3, NDUFC2, MTX3, NAPA, IQCH, THBS1, FGF9, IPO7, TSPYL1, STK32A, FIGN, INSIG1, TAPBP, C5orf24, GDF9, NBPF3, KMT2A, FBXO22, SPTBN1, AHCY, CSF1, SLC25A51, METTL24, PIGK, RASSF6, DCAF5, AGFG1, DNAJB4, SNX33, TSC22D3, HLTF, GPR107, GOSR1, MARK1, SLC35F5, CCDC18, FBXO28, RPL8, ARSG, RPS3, HHIP, ASPA, RECK, ARHGAP28, HIPK3, TMEM209, SCUBE1, VPS37A, ZNF236, HAPSTR1, MEMO1, AKAP6, TTC8, MFAP3, APPBP2, DGKE, MRPS7, ACER3, KLF8, DEPDC1, TAF9B, NDST3, NLRP1, ZNF333, KLC1, TMCC3, FPGT-TNNI3K, FAM216A, PRKAR1A, ACVR2B, MIDN, TCEA1, NFATC3, MOBP, APAF1, ZNF626, TIMM50, TMEM179, NCAPG, BEND4, PGBD4, KCNJ11, PAX8, METTL2B, PDE3A, SAMD5, HDAC8, VCF2, LMBRD2, ARID1A, TMSB15B, NXN, PLD5, RDH13, AFF2, KCNQ3, RNF169, ZNF703, MAP3K2, ENAH, DTNA, ZDHHC3, NRG4, FNDC9, UBOX5, MRPS35, CD36, KLF2, NEGR1, FZR1, SOCS3, STMN1, CENPL, TNPO1, ZNF662, SAP30, KCNK2, H2BC26, GPRC5A, CHORDC1, PDS5A, DBT, NNT, ITGA10, IFT25, SMYD2, ZNF773, SLC35A4, AMMECR1, AHRR, AGPS, PTGFR, ARF1, PRRX1, FERMT2, ABCC9, PPARGC1A, TCF23, PEX3, SYNPO, RPL37, ZNF814, PLEKHA8, SHANK2, TMED5, ST6GALNAC5, FEM1B, DAPK1, SMARCA5, DPYSL4, MCTS1, MEX3A, P2RY2, RAP2A, TUB, NEFH, HGF, JAKMIP2, SERPINA4, ASB7, C4orf33, VGLL4, ABCB11, AFF1, KCNJ1, UQCRFS1, PTPRM, PTGR3, SPIN3, FAM120A, BRD1, ADNP2, SPPL2A, FRRS1, AMPD2, TNFSF13, MAP2K6, MAPRE2, MARVELD2, ZNF107, GNG12, MOXD1, CASP10, ZNF655, ALDH16A1, ZHX1, LRP10, CCT5, OAS3, PEF1, DNMT3B, CACNB4, SNAP23, RRP36, TRAPPC10, ARHGAP19, COPS8, BLOC1S5, NIPAL4, CLIC2, C1orf198, TSPAN13, SOD2, TMEM132B, LUZP2, RAB1A, POLH, PPP3R1, EGFLAM, EML6, ONECUT2, SH3BGRL, ZDHHC21, C3orf70, TNNI1, CALN1, MRPL22, CAPRIN2, FNBP1L, EIF2AK2, AGAP1, ACAD10, BAIAP2, PITPNC1, TOX, WDR47, IL13RA1, SPTSSA, GPRIN2, RNF20, FOXN1, IRS1, UBE2D3, ZNF714, ESR1, AKAP13, THBS2, ZNF91, TXK, EIF5, H1-10, BCL2L14, ASPH, FAM185A, BBS4, MAP7, ALG10, PLSCR4, GNAI3, TGS1, RNF19B, SLC30A6, MIER3, NLK, FXYD5, PHACTR4, LBR, G2E3, SYS1, ANTXR2, H1-0, NFATC2, ZRANB1, SNCB, ERVMER34-1, DIS3L2, GLI2, POT1, TTC7A, MDM2, FZD8, FUS, MIA3, SEC24C, SMAD5, ZNF35, OLA1, ELAVL3, INA, HNF4G, WDR82, NDUFA1, DDX20, DCUN1D4, MAN2A1, CADM1, SEC61B, DDRGK1, RAP2B, LYNX1, CAPZA2, KLHL4, UNC5C, AAK1, BRWD3, MAPK10, GPBP1, GGA2, GAB1, MAPK1, GALNT3, THSD7A, IFT54, FAM229B, ZNF587B, VPS13D, ANKRD34C, MSN, ATOX1, STAT2, CLDN19, PRDM2, PPM1H, RNF180, PRTG, FAM13A, ETV3, TMED7, TRPS1, ENPEP, MUSK, IMPG2, PPP2R5E, IPO5, RILPL1, XKR7, SEC62, TET2, TFEC, NOVA1, GMPPB, SRSF7, ZFHX2, CDYL2, IFIT1B, HIPK1, COMMD5, HEMK1, LETMD1, CCSAP, TLN1, SRPK2, DNAJC14, TMEM237, EFNB2, FYTTD1, KRIT1, GUF1, NDUFB10, YWHAG, RND2, FKBP5, HEXIM1, OXA1L, HECTD2, CDK6, TMLHE, DENND6B, ZBTB10, NTF3, CASKIN1, GNAL, CEP41, MIS12, FRK, CYB561A3, KPNA1, H2BC15, ZNF25, CEP44, NUDCD3, TIAM1, EHF, KLHL18, EPB41L1, TFG, ABCC2, LEPROT, MAP6, SP100, OSBPL3, ZC3H13, GTF3C4, RANBP17, FN3KRP, CTDSPL2, RLIM, KIAA1549L, SERINC3, DDB2, FAT2, CNDP2, CNKSR3, SRSF11, CYP1B1, CADM2, PARP9, KBTBD11, ZFP30, DYNC1LI2, DSCAM, COX7A2L, UNC5B, TRIM2, LGI2, USP53, SPCS2, HBS1L, SPOCK1, CERCAM, KIAA1549, RGS6, C11orf87, BCL2L11, GAPVD1, CLGN, HIPK2, DPY19L4, PANK3, G3BP1, MSRB3, ELOVL6, NTM, SPRED2, AGO2, APOBEC3F, TMEM167A, DYRK3, LIPG, EGFR, KIF3B, ARK2N, STX1B, FBXO3, ATOSA, TRIM71, CYP4X1, TRPC4, CHST3, FNDC3A, SERPINB2, RALA, GRPEL1, CRKL, MCM3AP, MMP1, PPIL4, HTT, ZSCAN12, CBFA2T2, LBP, SECISBP2, PSD4, DSG3, FAM199X, SMC1A, GLYCTK, ZNF283, RANGAP1, WDR70, CDCA2, GZF1, CRX, SYBU, TTLL5, PRKAA2, INO80D, SCN11A, ZNF555, DUSP19, ALG6, ZNF93, RASGRP1, IKZF4, SLC46A1, DPH6, TTC13, NUFIP2, SACK1D, SRSF3, PPP1R12B, PAIP2, ATG12, KLHL11, RNF144B, CYB5R1, OSTM1, AKAP5, CDCA7L, ZSWIM4, SENP7, ZNF778, RIMBP2, TNRC6B, MARK4, NAP1L1, SHISA9, H1-2, HOOK1, TLL1, SERGEF, FBXL17, SORL1, KIAA0586, ERMP1, KIF16B, SKA3, WDR37, OSBPL8, H3-3A, ZNG1F, CALCB, ZNF506, ANXA3, C1GALT1, PYROXD1, XRCC3, UBXN2A, MKKS, COG5, LMBR1, FZD1, MME, SUGT1, GPI, FAM219B, GINS4, PTCD2, PLXNC1, RS1, FGF2, DNAJC24, PAK1, ATP2B3, MGAT4A, COL4A4, TMEM127, PALLD, FAM217B, SLC6A4, CD164, PPIL1, C6orf89, RNF130, MYBL1, GBX2, PCDHA1, PRICKLE2, TTC9, CREBL2, RNF41, ATF7, SYCE2, ZNF341, LSAMP, KPNA5, KCNH1, ZIM3, TRIM9, SERPIND1, WNK3, ARSK, USP6NL, ADD3, C17orf75, NUDT21, CUX2, HCN4, FOXL1, TRUB1, ACADL, LRRC3, ZNRF2, ZNF572, FABP2, MYLIP, LRRC58, PIK3CD, MELK, DCLRE1A, CTCF, PSMD5, SLC6A11, WDR77, FXN, ZNF286A, PFDN6, WDR4, MFN2, SMAD4, NSUN4, IL1RAP, SYNCRIP, ACVR1B, ZNF557, RBCK1, TFB1M, COX15, DOCK5, NGRN, PPIE, PPM1L, URI1, GPR160, CLEC16A, JMY, SUPT7L, ENGASE, PEX13, PROM2, BCL2L15, PTS, GPAM, KNSTRN, GBGT1, GNAI2, DHX36, NLE1, IQGAP2, MRPL50, RBM7, KANSL1, EIF3J, ITIH5, MYLK4, BRIX1, ZNF385A, VASH1, CCDC148, ZNF594, RC3H2, RNLS, ARAP2, GRHPR, SOCS4, FANCB, CYP27C1, FKBP9, EFCAB14, PARP1, ZNG1E, CNR2, NFYB, PEX26, DCTN5, RANBP10, BCL11B, KIF20A, RPS6KA5, THRB, DUT, SBK1, PHF2, YOD1, CLEC5A, FNIP2, RGL1, DUSP3, ARSB, CXADR, INSM1, ZFYVE9, ANKRD12, UBE2W, TMEM25, TNF, SFPQ, C6orf120, TCF12, SHOX2, BEAN1, ELL2, TBC1D12, NIT2, PPP1R15B, FGF12, NIPA1, TTL, POGZ, GCNT1, PURA, CARD8, FOS, TFRC, CHERP, KLF3, HIF1A, LPP, SLC39A10, HSPA8, BRWD1, TMEM139, PADI1, LRRC19, NAA30, LPCAT2, CASZ1, SNX5, PGLYRP1, TMOD2, ZKSCAN8, ARF4, ZNF730, PRLR, HOXC10, PRPF38A, ZNF431, PACS2, KDSR, SYNPO2, RORB, TRIM14, ERI1, C18orf54, RNF150, HSD17B12, DPY19L3, ZNF736, MYEF2, ZBTB8B, TRAM2, ST6GAL1, CXorf38, TRPC3, COBLL1, ARL8B, CDS2, NOL9, PCMTD1, GALNT15, BCL2, PCDHA10, RAB15, PGLYRP4, SLC4A7, TUBGCP3, JAM3, LIPT2, IL17RB, SNTB1, DHTKD1, PPTC7, TGIF1, ZFP91, SH3TC2, PURG, NOP9, MITF, MED28, PDHA1, ZNF571, FCF1, SLC25A37, PAIP1, PKLR, KCTD10, HOXD12, PTCHD1, NFATC4, RPL13, CHSY1, POLR2H, FAM168A, VEZF1, FERMT3, CCDC50, SH3BP2, ENPP3, SLC2A13, MAT2A, MCMDC2, SHOC2, SLC25A43, WWTR1, KLHL36, NUCB2, LDB3, IGF1, NFIC, CPT1A, PPP3CB, LRRC8C, ZNF616, TMEM178B, GK, ZNF880, CLDN11, KLHDC10, GPATCH2, NTRK2, SEMA5A, TMEM154, SNX13, MASTL, SUSD5, RALGAPA1, FBXO42, CDKN1B, DIRAS3, KIAA1210, TULP4, FOXN2, ARHGEF38, FBXL4, NCAPH, ATP7A, BZW1, UBE2K, SLC16A6, GPR68, PRRG4, MYNN, MOCS2, NAP1L5, PNPLA8, HOOK3, ERCC4, PMPCB, KATNBL1, MAGOHB, NUTF2, METTL2A, ATP2B4, FUT8, IRGQ, SKP1, ZHX3, ASH1L, CREB1, SLC45A3, CEBPG, CCP110, UBR2, BTN3A3, PAX1, TAF1D, SERPINB5, ADAM11, SUB1, TUBA1A, GOLGA4, RDX, LNP1, MTDH, RBAK, PRKAB2, CLSTN2, FBXO31, HS3ST1, ADAM9, KDR, AUH, RRM2B, NRXN1, ATF6, KMT2C, PRSS37, SSH2, TACR1, AKR7L, GTF2E1, KLF12, KCNMB3, ANGPTL2, FRAT2, NBPF20, GPD2, CDK15, DDX21, YAF2, BCHE, CDC42EP4, OGFOD3, MEF2D, BMPR1A, UBE2T, DSE, CCDC126, HNRNPA3, ADAM22, SDHAF2, COL4A1, ZNF613, IRF2, SOX10, IGHMBP2, RIMS4, SLC25A13, RAPH1, PEX2, KCNMA1, PRDM6, CASD1, LRCH3, DPYSL3, ZXDB, EMB, ZFAND5, INPP4B, ACTR2, SMURF1, NAV3, ZDHHC14, CDC37L1, DCAF7, CDON, CAPN9, NETO2, BMF, CRB1, ANKRD10, SMUG1, RAB3GAP2, USP54, ROBO2, DDX55, SESN3, ZNF654, FBXO9, ARHGEF37, GNL3L, GPR12, SKAP2, CKS1B, CABYR, DNAJC10, ESYT1, SPA17, RIF1, PAF1, HDLBP, GJC3, EVI2A, AMMECR1L, ERBB4, PRR14L, OLFM4, DNAJC5, CAMKK1, ESF1, ATP6V0E1, ATF2, FOXJ3, ZNF704, PCDHA11, PBXIP1, CEP55, ERCC6, ZNF397, TRNT1, THAP1, TBC1D26, MPZL1, ARHGEF17, ADHFE1, ARRDC4, IFIT2, RAB18, AGTPBP1, ZNF74, RSBN1L, ZBTB3, GLS, RBP2, ABLIM1, SVIP, SMLR1, RAB23, VKORC1L1, GCNT4, PDE1C, SRGAP1, CCND2, SORT1, GPM6A, ZNF460, FHIP2A, DICER1, RGS17, RBMS2, MYOD1, RANBP3L, AXIN2, SCARB2, TLE3, TTC39C, ANKS1B, GUCY1A2, ITPA, ZNF275, ASB4, SLITRK6, ZFYVE16, MDM4, FBXL20, ZNF302, CCNL2, KYNU, CD160, ZNF169, STAC, PRDM5, BMP2K, FAM227A, GPR22, PGR, CHST11, PPIG, MEIS1, RUNDC3A, MANEA, BCL10, TSFM, FHL2, ANXA1, RCC2, MTMR6, CALM1, ALKBH1, LMO4, ABCD2, CNR1, C6orf118, VCL, LSM10, TEX19, DNAAF2, RBM24, SDHAF1, DNM3, DCUN1D2, MPRIP, SRSF1, ANKRD52, SLC25A36, SCD5, VGLL3, THAP8, ZNF367, ZCRB1, PPP1R27, PREX2, SENP1, ZC3H6, DNAAF1, ZNF615, SSRP1, PYGB, TMEM158, RASAL2, KCMF1, MYCT1, GOLGA1, ATXN1, SRSF10, JAK3, CBX5, RIGI, ACVR2A, LDHAL6B, UHMK1, CYTH3, GGCX, EIF2S3, ZNF624, HNMT, VDR, C22orf39, VASH2, PPP6C, EID1, SRD5A3, CSNK1A1, GPR137B, PDCD6IP, LMOD1, HLA-DPB1, AMACR, HNRNPD, EIF4E3, ZNF285, CCDC88A, CLDN12, LIMS1, NINJ1, RFX7, MAP3K10, RC3H1, SLC25A12, ASXL3, CAV2, STYX, TTBK2, PDE11A, GDA, ZC3H7B, SLC36A1, ZBTB20, ZNF277, PCGF3, ARMC3, GHR, SMARCE1, PCSK1, WRN, SNAP29, SPTBN2, PNPLA3, ABCG2, ZNF429, PFKFB2, PLEKHG4B, GNAQ, PRAC1, DYNLL2, ZNF493, MXI1, CDH1, LRRTM2, ZNG1B, TBC1D24, CCT4, H2AZ2, ITGA9, B3GNT5, CNBP, NCAM1, ERBB3, MPC2, COL6A5, CAPN7, B3GALT5, PDCD10, OCIAD2, RAB14, ZEB2, NKAP, RFX3, UROS, GFER, PTPN4, KIF6, CYLD, IL1RAPL1, RNF4, SNAP47, SH3RF3, SYAP1, RCCD1, SLC25A48, ZFP90, LRRC34, BTD, SKOR1, MBD2, CLN8, EMC2, CRCP, MSL2, HS3ST3B1, CDKN1C, PCDH15, ATAD2B, RAB40A, EOGT, ZNF407, AFG2A, AGL, EXOC8, STK24, SH2D4A, SAMD8, KIF5C, ZNF280D, PIAS2, HNRNPH3, PRKD1, KIAA0040, SNTG1, ZNG1A, CHMP3, DSCC1, COA5, SLC25A44, PKP1, TRDMT1, ZNF174, GLMN, ZXDC, GABRG2, XCR1, ARMCX3, TDRP, PCDH7, FBXO30, ARL2BP, POLR1F, B3GAT2, AMZ1, RTF1, FILIP1, NBEAL1, KIAA0319, TBC1D19, ZNF527, SLC30A8, ZBTB41, SLC36A3, CERS2, NXT2, SNX4, TUG1
Column: 41467_2020_16533_MOESM4_ESM.xlsx-Figure_S6b-miR-222

Genes (1789): BEST3, KCNA7, LSM14B, ZNF791, ACYP2, SEC14L2, TNIK, NCEH1, TBL1X, TXK, TRPV6, POLR2H, DNAH3, APOC3, DEF6, MAP7, FEM1A, TP53BP2, ANKRD13B, ADD2, MTMR9, HTR7, SLC27A1, ARHGEF7, FOXP2, HGS, KIAA1958, MTCL2, NXT1, RAB2A, GRWD1, WWOX, DCAF11, CLSTN2, RANBP6, PGPEP1, NEBL, SH3GLB1, S100A16, ZNF250, NTRK3, NUDT3, EPO, MAPK8IP1, WSCD1, TCN2, RAP1GAP2, TAF1B, C1QTNF2, BLOC1S6, GDPD5, TNPO2, NUDT16, CYB561, NPAS2, NABP1, HOXA13, ZNF280D, GFRA1, SPTLC2, MRPL22, LIPG, C8orf34, OAZ2, KAT7, SLC34A2, TMCC3, RGS6, SERINC5, TFDP2, HAUS2, VPS13B, CCND3, MSC, AKT1, ARL8B, HBP1, GON4L, SND1, CRHR1, TMCO1, MEF2D, KCNC3, DYM, SMG6, HNF4A, LYST, ASNSD1, GUCY1A2, HEATR5A, CD59, WDR35, TBC1D13, CDC5L, APLN, TNFRSF13C, CTNNBIP1, PHF6, S100A14, DNAJC10, IWS1, RAB3D, TCF3, ZNF286A, MAP3K13, DACT3, TMEM235, SPATS2L, MBOAT2, MSRB3, DHRSX, DYRK1A, LURAP1, CDCA2, CLDN19, PABIR1, FLVCR2, ACTR3, ZNF444, EZH1, LHX3, SPAST, VTN, FADS2, ACVR1B, SP7, CLIC5, TKT, FKBP4, SCARA3, RELA, LRPPRC, MEAF6, GFRA2, GMDS, GJA3, EDA2R, PSD2, KBTBD11, SMIM12, ARIH1, GPATCH2L, PDE11A, VGLL4, LHFPL2, CYP26B1, VWA2, SLC44A4, CNNM4, PTPN9, EFCAB5, MAP3K9, JAK3, TAB1, RELL1, IFT38, USP15, SYK, MCOLN3, CROT, TSPAN18, TANC2, HECTD4, TCP11L2, PCDHB15, ACTR8, SLC18B1, KIF20A, TIMP3, HOXD12, DDA1, LAIR1, SAMD5, HSPA14, VIPR1, PDLIM5, FAM53C, STRN3, POU4F1, TXLNG, MIDEAS, NOVA1, LAMA4, CHST6, EHD4, EEF2K, MAP3K3, SNAI3, SMTNL2, IL1RAPL1, STAT1, RPL3L, MICAL3, MTMR3, FAXDC2, C16orf46, ZNF747, ELK4, C2orf68, HSDL2, TMEM259, EPB41L4B, DUSP16, HELZ, SLC24A4, FPGT-TNNI3K, AP1AR, TGIF2LX, TBX3, ST8SIA6, SHROOM4, APPL1, SLC25A35, ZNF774, C9orf152, GPT2, PSMB2, PSMA5, ZNRF3, RGS11, SZT2, HPGD, DYNLL2, OSGIN1, KCTD11, C3orf80, EEPD1, PFDN6, TMCO6, TEX22, CENPO, TNFRSF10C, FEV, GBA1, RRP8, PPP1R16B, SLC30A5, STK35, PGM2L1, METTL15, NAALAD2, NOP9, FLNB, NR2C2, EREG, FDX1, MCM8, DDRGK1, ARHGAP10, RASA4B, RBCK1, RNASE7, NRP2, SH3TC2, DGKE, RPTOR, BTD, TCF21, ASB13, MXD3, RINL, ALKBH5, BGN, C1orf21, SERPINE1, RRP7A, STRN, SHANK2, EGFR, CHCHD6, SEMA6A, MEN1, ZBTB40, ST7L, MMACHC, SLMAP, SIX5, RASAL2, CCDC85C, ANAPC5, MSI2, NTRK2, THAP6, C19orf38, SVIP, ID3, RGR, CCDC170, MTHFS, CA1, FSD1L, POP1, GRIN3A, PPM1M, FTL, TGFBR1, FAM114A2, CCDC62, FMNL3, ATN1, PTBP2, TMEM120B, RAB43, PPIL4, LCMT1, TMEM200B, ACOT13, FSTL4, TMEM38B, KLF12, CENPH, RAPGEF3, LRRC15, XRCC2, PDPR, WDR91, CUX2, CHID1, ADCYAP1R1, PGF, TRIM66, MGRN1, TGFBR2, TRIM71, ISY1, TYW5, BEAN1, ARK2C, PLP1, TMEM185B, CLMN, KIAA1755, RPUSD4, TMEM44, SEMA5B, PPP2R1B, C3orf62, SERPINH1, ARHGEF9, TBL2, NLE1, PEX2, TMEM200C, LAMC3, CFLAR, PRELP, SBK1, PAX7, HDAC11, PEX10, CARHSP1, LYPLAL1, TMEM154, VEGFC, RALGAPA2, KIF1B, LRRC20, ESRRG, VAX1, RPL28, SCAMP4, PRUNE2, VPS8, MAPK8IP2, IL17D, DNAJC15, AQP5, CDR2L, LAMTOR1, FAHD2A, ATF7, ARL17B, ING5, RGMB, CDX2, XKR7, KLF8, ATG16L1, SKP1, TSEN34, DNAJC5G, SAMD9, SLC48A1, KRABD3, PIK3C3, RHOBTB2, SLC38A9, CDH8, CDS2, CEP41, XYLT1, KLHDC7A, TP53, GRAMD1B, DGKH, EPHA10, ZNF623, FGD4, SLC35A3, SLC35F6, SCAMP3, NFIC, SERF1B, HSBP1, KRABD2, DBNL, CYGB, XTBD1, MSRB1, ZNF300, DDR2, HGFAC, HDAC4, PPARD, NDUFS1, ELOF1, ZFYVE28, AKAP17A, KCNMB4, PDGFB, SPSB4, YPEL5, LIAT1, APBB2, DUSP18, OLFML1, ZNF514, MRTO4, HRH3, LYRM4, ARID1A, ASB8, FOCAD, PRKCA, LCA5, ZEB2, BEST2, RLN1, CTNND1, TRIP4, DCAF4, CREB5, WNT8B, CLEC18C, RNF44, PIGP, MSN, TMEM106B, ISX, MAMDC4, PHACTR1, PDE4C, BLOC1S3, CACNA2D4, INPPL1, ICAM1, CCDC59, ZBTB38, ENTPD7, HMGXB3, ATP6V1C1, SLFN5, NRP1, NFATC2, NDUFA5, PDE7A, NFE2L1, AKIRIN1, IFNGR2, FN1, HNRNPA0, POTEG, HEY1, SOD2, CNNM1, CAMK4, FKBP15, TG, DCX, TSR2, SLC6A1, ZNF843, RC3H1, RSPH3, RWDD4, CSNK1G1, TMPRSS6, SMTNL1, UQCRB, MAPK9, CRLS1, ZSCAN2, ZNF766, AGO3, CAND2, KCNC1, TMEM18, TDRD6, UVSSA, ATP6V0A1, TMEM129, C18orf32, MOB3B, TMC5, PARP2, NFKBID, MTG2, PNPLA2, HEYL, ZNF586, CELSR3, CITED2, MVP, TMEM255B, MARK4, LRG1, UBE2J1, AMN, CCDC74A, CXCL14, MORN4, FOXA2, GOLGA7B, PKD1L2, MRPS25, FOXN3, OGFOD3, BARD1, SV2B, RYK, PPP1R37, KSR2, EPN3, MED28, MARVELD1, DHRS4L2, TTPA, TFE3, RERE, DIP2B, SYNPO, KREMEN1, NEK5, SYNE3, SFTPA2, HEXIM2, HS1BP3, MRPS16, FOXK2, USP44, OIP5, NINJ1, COG5, TBL3, CUL5, FBXL7, OLFM1, SEC14L5, XPNPEP3, MTHFD1, STC2, SLC10A7, POLI, ZNF891, CRMP1, TBC1D16, ZNF620, ARNT2, CHRM3, WWC2, AKT3, CFD, DRP2, C1QTNF1, CPEB1, PHACTR2, RALY, SLFN12, WBP4, CHST15, TSC22D3, TDG, RNF215, KANSL3, SYTL2, PLEKHG4B, C18orf21, GTF3C4, CNKSR3, SOD3, E2F2, YWHAG, CRCP, HDDC3, HES2, TMEM38A, IER3, FLI1, VPS37C, UMPS, GPRC5A, NME9, TRAF3IP2, MPPED2, ADAP2, CXCR3, NR5A1, SPTSSA, MPRIP, RHPN1, SORD, KIAA1614, HS6ST1, RPLP1, VANGL1, KAT2A, VWA1, ZNF805, MRPL43, KATNBL1, EDARADD, OSTF1, PIK3R1, AGO4, DMBX1, MAST3, GPA33, LTBR, HTT, C3orf18, GTF3C6, SLC7A8, MRPL19, ATL3, LONRF2, BRF2, METTL2B, CENPL, IKZF2, NDUFAF6, SMAD2, IPO9, RAD51, ZFP3, MDGA1, EVA1A, ITGB3, LGALS8, KRT18, MRRF, PPP1R12B, SLC22A13, PVR, BTBD1, REV1, NDUFA9, UTP15, SNW1, CARD8, STK38, RPP14, SPIRE2, PTGR3, ENC1, NPLOC4, MB, SLC26A4, GATAD2B, ARHGEF16, THUMPD3, GSTM3, SPNS2, BTBD9, ZNF385D, NME1, NUP43, PLA2G4E, GRAP2, KLHL26, SPRING1, IST1, FST, YPEL2, EXOSC2, TOR1B, ACAT1, C20orf144, PML, SNX33, NAGS, ZNF415, DHDDS, MTHFR, RRM2, SAMD8, COX15, MAGI3, OPTC, TSPAN9, FAM53B, SMAD5, DRAXIN, HOXD11, RFC2, SLC9A9, PPP1R3E, WDR26, SYT12, FKBP8, EIF2S1, DGKG, ZSCAN12, NSD1, ZKSCAN2, WFIKKN2, ZNF195, KDM1B, CCDC171, PRPF4, FAM13A, ZNF678, ZBTB8B, PLXDC2, USP7, LPIN1, ZNF740, PLEKHB2, MFAP4, TTC39A, FLYWCH1, ABCB5, KIF26B, ENDOV, UGDH, CALHM1, TMEM260, SET, BCL2L14, MAP2K7, ZNF319, BET1, GPS2, TBX20, S100B, MAN1B1, ZNF697, FAM117B, CNTNAP5, OXNAD1, DPYSL5, ADCY1, SLC7A5, GPR63, H2BC5, RPL13A, SPOCK2, TMEM72, SLC35B4, PPARGC1B, ENAH, TCF7, NLN, BIN3, TRPV3, RABL3, NUDCD2, SH3BP5, TFCP2, SACK1H, ABI2, HK2, COL5A1, ZNF776, NLGN2, PEX19, TCERG1L, OSER1, ARHGEF38, MGMT, GATA6, ARL1, PCDH11X, RABGAP1L, HAUS3, PTPRU, CTNNA1, BRF1, HM13, COQ6, ZDHHC14, AFF1, POU2F2, OPA3, SERINC1, SPRY1, SAR1B, RNASEH1, CNTN1, WNT7A, HIRIP3, H2AZ2, PAPOLG, LSM10, MED13L, HJURP, HK3, NDUFA3, ZNF528, DIRAS1, RBM4B, TFAM, PLEKHF1, TBC1D8B, ADAM11, LRP1, ZBTB25, ANKS6, CLDN18, TPRA1, DUSP7, INTU, TRIOBP, SRSF1, YWHAB, KMT2A, ABL2, CMSS1, CAND1, UTP20, KLF2, TRAPPC3, HMGCL, PRR9, PRKAB2, FAM185A, SERTAD4, CDKL1, CCNT1, EHD2, ZNF627, DEAF1, RPL31, BCL11B, ADAT2, KCNQ3, MSI1, PDE6A, TRIM72, INHBC, RAB21, SLC6A11, CASS4, AMBRA1, NSF, B4GALT4, CCSER2, ASB15, FAM161A, SAP30L, C2orf72, TFEC, TP63, LPAR3, TSPEAR, FAM168A, GLP2R, ARIH2, TTC31, ZFP14, EHD3, PPA2, FERRY3, FNBP1, TAT, ABHD15, EIF5, GPM6B, PPIP5K2, ST8SIA2, CLEC18A, MRPL42, FNDC5, CAPNS1, FHL2, UBN1, CCDC117, IGF2BP2, SACK1F, PSEN1, ELOVL2, ARHGEF37, WDR37, ZDHHC24, KCNH5, GALP, KTI12, RPL37, CEP164, CRKL, COL23A1, USPL1, CARNS1, SPG7, FBLN5, CALN1, TMEM178B, POMT2, BRI3BP, SERAC1, SLC12A3, SH3GL2, MT1X, DDX17, TMED3, TCEANC2, AAK1, C1orf226, P2RY1, RNFT2, MLXIP, ABCC11, TET3, METTL2A, MCTP1, WIZ, PGAP4, PODXL, GPC6, SLC7A6OS, BPNT1, AGO2, EXOC8, CRTC3, NXF1, TLL1, CYRIA, ZBTB43, TTLL12, RNF222, ZNF562, VAT1, ZNF33A, TMIE, B4GALNT3, KLHL11, USP36, IFNAR1, TCEANC, SETBP1, DIAPH2, PCBD1, SLC9A1, TLN2, TPD52, RCBTB2, MKRN1, DGKQ, JOSD1, AGXT2, BAK1, ANKRD6, KCNMA1, MZF1, TCAIM, WASF2, TNS1, CEP350, IGF1R, CLSPN, GSTO2, WDR55, PDK1, SMDT1, MAFG, LONRF3, TRAF1, ZDHHC21, KAZN, KIN, SMARCE1, SLC1A7, UBE2G1, ASH2L, PPM1L, MYO9A, RAB3B, RAI14, GPKOW, LRRTM2, ARL17A, TSPYL1, FRMPD4, ERC2, SCN9A, IMPG1, TRDMT1, UBE2Z, CFI, SUFU, NMNAT3, DISP2, THEM6, PRKAG2, GRM6, MAP3K8, KDM5A, DFFA, WIPI2, RASD2, PPM1N, POLL, METTL6, TIPE1, DNAJB13, ADARB1, BTBD19, MAPKAPK3, FCHSD1, LRRK1, PRX, POLR1A, SLC67A2, TGIF1, ASB1, UBE2R2, CENPM, DUSP3, NCKIPSD, UBE2D4, MBD5, ADAP1, SMIM8, PLXNA4, EFR3B, INO80, CDCP1, CCDC149, ALCAM, MTTP, KCNJ6, ZNF207, EPM2AIP1, CLVS2, TMPRSS4, RNF181, UBE2W, YY1, H2BC18, RUNX1, ENTPD4, CAMKK1, RNF224, WDR41, WNT4, PHYHIP, PLCL1, FHL3, FTSJ3, CEP57, ZNF365, SS18L1, DSCC1, BIVM, LSMEM2, PAX9, NT5C1A, DOCK11, DENR, NAA38, FAM227A, PCDHB4, CNR2, CNNM2, FIRRM, PRKAA1, ZNF20, PAPSS2, MUC20, RPAP2, SFRP1, MLANA, STEAP2, POLR2F, CCNL1, CLASP2, PKNOX2, CREG2, CCDC88C, LCOR, HOXA3, TCEAL7, CENPT, SCARB1, ANKRD33B, PTCH1, AGPAT1, FAM186A, ZNF212, XK, KCNK3, TMEM221, EIF2B2, SLC35G1, SETD7, SLC8A2, SYNPO2, ZNF264, LYPLA2, PHLPP2, EXTL3, ZNF629, PRMT2IP, KLK10, PCDH1, AKR7A2, SLC12A4, AKT2, TMEM164, TBKBP1, CHMP3, ZC3HAV1L, EMID1, IL12RB2, ERN1, FAM107A, SAR1A, GPRIN1, RAD51B, MX2, INF2, PANK3, SP8, PEX11A, PLEKHA5, TMEM108, GRIK3, BICD2, ZNF626, FOXJ1, CHMP2A, GPR161, PLAU, HLF, SLC6A20, PTPRH, NISCH, RASD1, PRPS1, PDCD4, ZDHHC8, SLC25A45, ACSS3, ACTN4, NPM1, PSMA2, PCGF3, UBC, TBC1D19, THBS2, KIF17, ZNF277, ARAP1, SALL2, FBXL18, CCNB1IP1, VGLL3, UGT8, TFAP4, TNNI1, SLC37A3, WDR33, LRP2BP, NQO2, UNC5B, COA4, CDCA3, MCF2L, CIMIP5, ZNF395, DCT, AURKB, ALKBH7, ENTPD1, H2BC11, SGK1, ZNF527, AUH, PTPRT, SPN, TLR5, VSTM2A, OAS1, TSPAN14, CEP85, ZNF460, MBP, KCNB1, NCOA3, HES4, ZKSCAN3, DAP, USP49, LZTS3, SLFN13, SPOCK1, SCIMP, SEC23IP, COL6A2, GLS2, COL20A1, LUC7L3, PACS2, JMJD6, REL, CORO1C, RWDD2A, C4orf36, MCM9, PTGR1, SLC15A4, C20orf96, KAZALD1, PXMP4, GGCT, GTF2F1, GINS2, TAB3, HPCA, RNASEH2B, IGF2R, CASZ1, PRMT2, SSBP2, PRSS23, PLEKHS1, MYCL, IVD, IFT54, DNAJC9, NKD2, EIF2AK2, SHMT1, STK32B, ABCB11, UBE2D3, TMED8, CYP4F22, LMF1, CEP72, ARSK, PHF20, ARFGAP3, N4BP2L2, WBP11, SERINC3, CRISPLD2, GOLGB1, DNAJC30, ORC6, CLASP1, ANKS4B, GPATCH2, LRP12, CLEC17A, DSC3, CHST3, IL17RD, BAIAP3, GIPC3, WDFY3, PPFIBP1, KCNQ2, DAG1, DYRK1B, FBXO21, DDHD1, TIGD2, MYOCD, AFAP1, ELOVL7, BMP8A, SLA, ZBTB44, LRRC3, LCP1, PDCL, ACSBG1, CBX7, USP3, ZNF85, SH3PXD2A, PHF12, TEAD3, CLEC16A, CX3CR1, USP38, MTR, SBNO1, GDF6, GALNT6, C3, AJAP1, GLI2, KLHDC8A, KCNH4, RIOK2, F2RL1, LPAR2, KIAA0513, PARD3B, GBX2, CTDSPL, CDC14B, PLAC8, ICOSLG, ZBTB20, ZNF233, GJB7, CCDC22, ZBTB37, CAMK2N1, UCK1, CHST12, LYL1, HBS1L, DLGAP3, BMP2K, SUSD1, SQSTM1, RSPO1, CEP44, CLEC2D, CFAP263, IRAG1, AGBL4, KLHL36, SH2D3C, AGAP1, PARM1, COL13A1, SANBR, CABYR, TNPO3, GNAZ, SCML4, LYSET, SNX30, MPPED1, MUC3A, CIT, RBMS3, KLHL21, QRSL1, NPR3, RABGAP1, NCALD, BCAT1, DLST, ATXN1L, S100A2, NR2F6, PCSK9, C21orf58, NECAB3, FOSB, CLDN6, AP3S2, GNPNAT1, HIF1AN, NCR3LG1, UBTD2, ZNF708, CCNK, PLS1, SLC39A6, FIBCD1, RAPGEF6, NOS1, NXPE2, HPCAL4, PRTG, SEZ6, ANKRD9, LCMT2, SPATA12, SIGLEC8, BTN2A1, GDPD3, TOLLIP, ZNF737, LBH, LIG3, NUMBL, ENTREP2, SLC45A3, CKAP2L, SCRN1, SMAD3, KIFC2, NEGR1, UEVLD, POLDIP3, ANKRD52, ACTMAP, XIRP1, LRCH1, TOR1AIP2, SOX30, ST6GAL1, TIMP4, RILPL1, RAD51C, HCCS, FLVCR1, METTL21A, UROS, ACOXL, HELLS, WASF3, CNOT1, CCDC25, KCNJ15, ZFYVE16, PPM1F, PDE6G, NT5DC1, URM1, TMPPE, ZNF510, POU2F1, GLUL, CDHR5, SOWAHD, RUNX3, SLC25A32, ENTPD3, PXDC1, UQCR11, FAM20C, TMEM184B, STK10, AKAP1, ZNF19, TPP1, OGDHL, ALAD, THOC5, CHD7, TNS4, TBC1D20, MACROH2A2, SOX12, ERRFI1, ZNF746, PSMB8, ZNF544, CRTC1, EIF4EBP2, SMG7, KCTD5, P2RX6, ZBED4, NAV1, BCL9L, ALDH1L2, AGAP9, DHCR7, HS3ST1, GFOD1, CDKAL1, ABI1, CEP57L1, PIK3C2B, PPCDC, SLC30A8, KCNH1, MOBP, PSMA4, CNOT12, ZNF225, UGT3A2, SMIM7, ZNF446, CCDC127, RASA4, SRRM3, PTP4A2, IL36RN, SKA3, FBXO41, FXYD6, TLE6, FXYD5, GPR35, MYSM1, EIF2AK4, EPHA8, BCL2L13, ITSN1, ZNF594, POLR3D, KPNA4, PTPN11, EPM2A, ZNF511, ADAMTS20, SYP, DRC8, SRRM4, ELK1, ZBTB6, VAMP1, GFER, DTX4, MBLAC2, EME1, CSF3, DNLZ, COL17A1, ZC4H2, LSAMP, TFCP2L1, STON2, CDHR1, LRRD1, LRWD1, ZNF160, GRM4, UPF3B, CEP78, EN2, UBTF, ZCCHC4, ASB6, NOLC1, MXRA7, PARD6B, MRPS35, CCDC24, RAB39A, PHF5A, ZNF696, ADCY3, STARD5, ATP6V0A2, PPP2R1A, ADAMTS17, RAD9B, THBS4, MAPK8, NPFFR1, ADARB2, SEC23B, S1PR2, DIO2, CCR7, GNB5, FAM163B, PITX2, ZFP36L2, GBP6, RGS3, LMAN2L, USP6NL, GALNT2, RFT1, MGLL, CTU1, NT5DC3, SEC62, DRC12, ART4, PPP2R5C, TMEM182, SFXN2, LTBP3, FAM110B, TBC1D4, NTNG2, CACNA1E, ZNF549, PPP5C, CCDC30, GALNT15, EBF4, STK3, SCAMP5, CCNDBP1, GJC1, SRA1, WIPF3, AGT, CDK18, SLC29A1, CLEC18B, MPV17L, CDK1, HMGN5, TGM2, LYSMD4, EPAS1, TRPM3, RNF24, COPZ2, DZIP1L, S1PR3, UQCRFS1, ARL5C, KALRN, BNC1, DZIP1, SSNA1, DLEU7, DBNDD1, BCL2L11, GSK3B, MED7, METTL8, RCC2, GREM2, ZNF765, MKLN1, SLC16A12, STAMBPL1, GALE, MAPK1, CERCAM, TP53AIP1, KLC2, E2F4, TNFRSF11A, ABCC4, AMOTL1, MASP1, ACOT11, ZFYVE1, KNCN, THRA, PGLYRP4, KRI1, STK16, C6orf132, ACKR2, CUL9, GLI4, ZNF445, NKAIN1, BPTF, SURF4, CAD, TBC1D14, BLVRA, IREB2, ARC, RETSAT, HS3ST4, ZNF730, FAM184B, TMEM127, MCFD2, ZBTB8A, CASP9, HIPK2, AIG1, POU6F1, CABLES1, ABHD2, C1orf35, TMPRSS5, KCTD12, SMUG1, PLAA, TIPE3, KIF1C, SFXN5, ARL10, PSMG1, MAFK, HIC1, TBR1, CPA4, FTO, BLTP3A, IBA57, DIDO1, CENPA, ALG14, PDE4A, SAMD4B, LYRM7, ZNF880, PSD3, LIMD2, ISCA2, KCNQ4, PPM1K, PDGFA, ZNF778, NEURL2, SARM1, RAD21L1, CLPB, RASGRF1, FER, IMPDH1, ZNF76, PDE6D, CSMD2, FNDC3B, B3GALT5, CARD10, MS4A15, ZNF43, ZNF561, GXYLT2, ZNF517, ERCC8, DLX3, MYPN, JPH2, TMEM151B, FAM167A, CALD1, LSM12, SCD5, ZC3H12B, SYT14, BRWD1, TMEM192, PHB2, FLT4, VPS35, MAPKAPK5, DDIT3, ZSCAN29, SPRYD3, USP31, DEPDC1, YJEFN3, ZNF844, GLRX3, MYRIP, HNRNPUL2, KDELR1, PKD1L1, NLGN3, STOML3, ALX4, GTPBP8, ETV6, PLCE1, JAK1, C11orf91, CCDC116, COL9A1, NCAN, HMGCR, UNC5D, TOMM22, RBM33, LPP, DNM3, TRIM11, SH3RF1, MOCS3, CASKIN2, TMBIM4, RTTN, BAP1, TRUB2, KIAA0825, FPR1, PTPN18, MAG, IL10RA, CYP20A1, MMP17, LPIN2, STXBP5L, EPN2, MAPK11, GDAP1L1, RAB3IP, AAGAB, TMOD3, ENPP6, ISCA1, DPP6, GREB1
Column: 41467_2020_16533_MOESM4_ESM.xlsx-Figure_S6b-miR-769

Paper: PMC7265490 (part 2 of 3)
